Gene lists read by software from the paper's tables and supplementary files (Rummagene). Names were converted to human gene symbols, whatever the organism studied; row order is not kept.

Genes (11): OR4K3 KLHL13 REPS2 LOC100533997 FNDC7 FGGY SEMA4D C1orf167 RPH3AL TBC1D8B NR5A1
Column: 41467_2025_64096_MOESM1_ESM.pdf-2-SCML1

Genes (27): C8orf34 LGMN TNS3 VCAM1 HACD1 CHRNA6 CTPS1 NALCN PDE1A DYNC1I1 GRB10 COLGALT2 B4GALNT4 NCF2 TLCD4-RWDD3 SLC38A2 ODAD2 ATRNL1 P3H2 UNC5C GPC1 CHN1 ADH6 PLCB4 SPAG6 NREP TDRD9
Column: 41467_2025_64096_MOESM1_ESM.pdf-6-Unnamed_0

Genes (27): NALCN GRB10 PDE1A TNS3 HACD1 GPC1 CTPS1 CHN1 SLC38A2 ODAD2 COLGALT2 C8orf34 NCF2 SPAG6 UNC5C ATRNL1 PLCB4 B4GALNT4 ADH6 CHRNA6 RWDD3 TDRD9 LGMN P3H2 VCAM1 NREP DYNC1I1
Column: 41467_2025_64096_MOESM1_ESM.pdf-6-Unnamed_1

Genes (22): UBE2QL1 UPP1 MEGF10 TGFBI TGFB2 NFATC2 ENAH RASA4 THSD4 IL12A NOTCH3 ARHGAP42 LGR5 FCGBP P4HA3 HDIP1 ACTN1 RAI14 SMIM43 CCDC3 GLS CDK15
Column: 41467_2025_64096_MOESM1_ESM.pdf-7-ENSG00000170667; 41467_2025_64096_MOESM1_ESM.pdf-7-RASA4B

Genes (25): IL12A FCGBP CCDC3 CDK15 THSD4 RAI14 GLS UPP1 MEGF10 SPAG6 RASA4B ARHGAP42 UBE2QL1 LGR5 ACTN1 ENAH TGFBI SMIM43 ULBP1 RASA4 NFATC2 HDIP1 TGFB2 P4HA3 NOTCH3
Column: 41467_2025_64096_MOESM1_ESM.pdf-9-ADH6

Paper: PMC12514170
